Paper: PMC9695321
Source: Rummagene, which extracts columns of genes from supplementary tables. Genes are given as human symbols even where the study used another organism, and not in the table's order.

Column: life-12-01937.nxml--Biomarkers
Caption: in vivo delivery therapy have also been developed accordingly and are summarized in the **Table 6**  Example of aptamers specifically targeting cancer surface biomarkers used in cancer therapyPSMAPTK7NucleolinMUC1MAGEHER2CD133EpCAM
Genes (5): ERBB2, FOLH1, MUC1, PROM1, PTK7
